Paper: PMC10770141
Source: Rummagene, which extracts columns of genes from supplementary tables. Genes are given as human symbols even where the study used another organism, and not in the table's order.

Column: 42003_2023_5693_MOESM4_ESM.xlsx-Supplementary_Figure_7-Unnamed_3
Caption: Information Files. The source data behind the BioID screening is available in Supplementary Data **1**  Supplementary Data 1
Genes (108): ACTB, ACTBL2, ACTC1, ACTN1, ACTN4, ACTR2, ACTR3, ANXA2, ARPC1B, ARPC2, ARPC4, CAPZA1, CAPZA2, CAPZB, CAV1, CAVIN1, CAVIN2, CLTC, COL18A1, COL4A1, DBN1, DES, DHX9, EEF1A1, FBL, FLNA, FLNB, FN1, GAPDH, H1-3, H2AC18, H2BC13, H3C1, H4C1, HBA1, HNRNPA1, HNRNPA2B1, HNRNPA3, HNRNPC, HNRNPH1, HNRNPH3, HNRNPM, HNRNPR, HNRNPU, HSPA8, HSPG2, ILF2, ILF3, KRT1, KRT10, KRT14, KRT16, KRT18, KRT2, KRT5, KRT6A, KRT7, KRT9, LGALS9, LIMA1, LMNA, MACROH2A1, MATR3, MCCC1, MCCC2, MVP, MYH10, MYH9, MYL12A, MYL6, MYO1C, MYO1D, MYO5A, MYO6, NEFL, NES, NOP56, NT5E, PLEC, PML, PRSS3, RAB10, RALY, RAN, RBMX, RPL11, RPL27A, RPL35, RPS11, RPS16, RPS18, RPS25, RPS27A, RPS9, SERPINE1, SERPINH1, SORBS2, TGM2, THBS1, TINAGL1, TMOD3, TPM1, TPM3, TPM4, TUBA1A, TUBB, VDAC2, VIM
